Paper: PMC11496662
Source: Rummagene, which extracts columns of genes from supplementary tables. Genes are given as human symbols even where the study used another organism, and not in the table's order.

Column: 42003_2024_7057_MOESM4_ESM.xlsx-Upstream_Regulators-Unnamed_0; 42003_2024_7057_MOESM4_ESM.xlsx-Upstream_Regulators-Unnamed_8
Genes (64): TSC1, HIF1A, EBF1, ADIPOR1, TBK1, CEBPB, SLC15A4, PSEN1, PNPT1, IFITM3, DOCK8, MYD88, LEPR, RABGEF1, IFNAR1, SIRT1, CD38, SPIB, TLR4, ZBTB10, TSC2, IL4, CSF2, IRF3, OGA, GLB1, TRIM24, TLR9, PLCG2, USP8, NEU3, UCP1, PPARGC1A, SAMSN1, LIPA, POU5F1, NFATC2, IKBKB, TICAM1, TERT, NPC1, IFNG, TLR3, TP53, EIF4E, CSF1, STAT6, TNF, STAT3, KMT2D, IL5, PML, IL10, STING1, AHR, KLF6, GATA6, FEV, ZC3H11A, NOS2, RIGI, IRF8, MYC, QKI
